Source: Rummagene, which extracts columns of genes from supplementary tables. Genes are given as human symbols even where the study used another organism, and not in the table's order.

Genes (13): ACAN, BGLAP, GAPDH, IDO1, FABP4, COMP, HGF, IL10, OMD, MME, ICAM1, IL6, HLA-G
Column: 13287_2020_2107_MOESM4_ESM.docx-0-TRANSCRIPT_NAME
Caption: the RNeasy Mini Kit (Qiagen, Frederick, MD) according to the manufacturer’s instructions. Total RNA (**1**)  Additional file 4: Table S1. Transcripts and primers

Paper: PMC7792122
